Paper: PMC8249865
Source: Rummagene, which extracts columns of genes from supplementary tables. Genes are given as human symbols even where the study used another organism, and not in the table's order.

Column: fendo-12-625226.nxml--Unnamed_0
Caption: databases, including the CGC (5), IntOGen (6), BertVogelstein125 (7), SMG127 (8), and Comprehensive435 (9). **Table 1**  Determination of driver gene mutations of all lesions of the patient by database interpretationSNVNUP98POLEFAT1GNAQH3F3AKMT2AUSP9XRASA1NAV3INDELPTENGNASERBB2
Genes (12): NAV3 GNAS USP9X GNAQ NUP98 PTEN ERBB2 FAT1 RASA1 H3-3A KMT2A POLE
